Paper: PMC6266020
Gene lists read by software from the paper's tables and supplementary files (Rummagene). Names were converted to human gene symbols, whatever the organism studied; row order is not kept.

Column: nanomaterials-08-00924.nxml--Electrode
Caption: double-layer capacitor (C1) [65,74,75,76]. The corresponding RCT values obtained by simulation are listed in **Table 1**  RCT values of the 21 electrodes with Gy, NGy, and x-NGMy composites obtained by EIS simulationG1G2G3NG1NG2NG31-NGM1
Genes (5): PRB3 BAG6 EGFL8 CSPG4 GPSM3
